Gene lists read by software from the paper's tables and supplementary files (Rummagene). Names were converted to human gene symbols, whatever the organism studied; row order is not kept.

Genes (26): APC ARID1A ARID1B ATM ATRX BRCA2 CDKN2A CHD1 CREBBP ERCC5 FANCA JAK1 KDM6A KMT2C KMT2D NF1 NF2 NOTCH1 POLE PTEN RB1 TP53 TRIM72 UBE2G2 WRN ZFHX3
Column: NIHMS1523232-supplement-Sup_Table_6.xlsx-Sheet1-Gene
Caption: Some of these synergistic interactions are recapitulated in human cohorts (Supplementary Fig. 11 and **Supplementary Table 6**)

Paper: PMC6592845
